Paper: PMC10120965 (part 1 of 2)
Source: Rummagene, which extracts columns of genes from supplementary tables. Genes are given as human symbols even where the study used another organism, and not in the table's order.

Column: pwac038_suppl_supplementary_table_s2.xlsx-CM-Unnamed_5
Caption: types, some GO term annotations were shared across the major cell types (Fig. 3B; **Table S2**)  Click here for additional data file
Genes (599): EDNRA, SORT1, FKBP5, CSNK1G3, BSG, RPS2, RRAD, UQCRC1, DYSF, FBXO40, UBE2B, KLHL4, MYLIP, CDH4, ARHGAP24, FGF14, ICA1, AGPAT3, RANBP17, ZYG11B, CDK5RAP1, CD36, CTBP2, ROBO1, LPP, FAM120B, SLC27A1, DIXDC1, RAMP1, SOX5, STK38L, PPP1R3A, WSB1, ADRA1A, TENM3, GLUL, GAB2, LDB3, PPP1R9A, THSD7A, TMEM242, ANXA11, IKBKG, PTPRG, ZHX2, HSPA5, MAPK1, FRYL, EFNA5, EVA1C, CBLB, SYNDIG1, DOK7, MAPK4, ATRNL1, ATP8A1, WDFY2, NPAS2, TECPR1, MT-ND1, MYCBP2, TXLNB, HDAC4, FRY, CCSER1, HSPA4, NACC2, IQSEC1, CTIF, DCAF6, DLGAP4, SH3PXD2A, MB, AR, PAN3, MEF2C, UNC13D, SDK2, NRAP, KIDINS220, GAPDH, CNKSR3, SESN1, PARM1, FERMT2, ESRRG, KCNQ1, APPL2, THBS1, CENPC, GARRE1, PXDNL, GPAM, KLF15, ELF2, YBX3, ETFDH, PPM1L, AKAP13, ZSCAN18, IL6R, NNT, HIVEP1, CLTB, FMNL2, TMEM65, OSGIN1, PHTF2, DHTKD1, LAP3, WNK2, PLXNA4, MFSD11, AKAP9, VPS13C, XIRP2, ZNF804A, EPB41L4A, LPCAT4, HMGN3, MLIP, LYPLAL1, MT-CYB, VLDLR, DDX17, PPARGC1A, NLGN1, ATG10, ZCCHC2, BCKDHB, MYH9, CDK6, FLII, TBC1D1, RGS12, COL4A2, KIF16B, SUGCT, MCM4, SEMA4B, COX7A1, EIF4EBP1, NIBAN1, ME3, NR3C1, CTNND1, ARHGEF10L, DBT, ERGIC1, JARID2, LRRC49, DOCK9, ITPR2, PHLDB2, PCDHGA4, ABTB2, SLC16A7, ASTN1, ZMYM4, FHL1, KIFC3, OSBPL9, SERINC5, PDCD4, PASK, ABRA, AASS, PLEKHA5, EDIL3, GRK5, NEXN, PLD1, CSRP3, TBC1D4, SLC16A1, SLC24A3, KPNA1, CUX1, KIAA1217, DHRS4, PRR16, SLCO3A1, DEFB1, FAM117B, HIPK2, STRC, PRICKLE1, TRIM7, MT-ATP6, MFGE8, TRIM58, SLC20A2, PALLD, PPP3CA, LPCAT3, GPR157, DES, RAPH1, ATF7IP, SCN5A, THSD4, SSBP3, ARHGAP44, PRKN, FHOD3, PARVB, SCP2, ARAP2, KLHL7, CASQ2, COX7B, ATP11A, COL4A1, LRCH1, PYGB, ZNF609, DOT1L, PIK3R1, CGNL1, PSD3, TMCO4, BRINP2, ADGRL3, ITM2B, MYL2, MARK3, RBL2, ADGRF3, NDRG4, ANTXR2, FYN, TMEM54, ADGRL2, FRMD4A, MAST2, GNG7, ANKRD1, LRRFIP1, LIN52, PPP1R13B, ANKRD44, ITGA7, KLHL31, RALGAPA2, KCTD8, TRPM7, MYH7B, MT-CO2, KLHL28, SLC29A1, MYL12A, TUBA8, ECT2L, EXOC2, GLDN, XKR6, SOS1, FAM107B, RFX2, CNNM4, FASTKD1, PRKAG2, AXIN1, MEGF11, MYO9A, SPATS2L, F3, CLEC16A, MT-CO3, GSN, AMOTL1, NHS, CLIP1, PACS1, RPL10, DPH6, MAP4K3, CAMK2B, ABHD2, FBXO42, CDH3, ASB15, SLC25A21, VIPR2, FRAS1, GAS7, ATOSA, SPTB, SETDB2, MDH2, GPLD1, RBPMS, ZDHHC2, NOD1, ACADM, TRDN, PHKG1, PALMD, SH3RF3, CHSY3, LMTK2, ENO3, DAPK2, SPSB3, KALRN, PPM1K, SLC12A6, CELSR1, NFIA, RPL3L, CPEB2, FBXL20, C6orf62, SPTAN1, PRUNE2, KCNJ3, PAM, TPM1, MARCHF1, C14orf180, BRAF, BCL2, INPP5A, DENND2C, ULK1, AGBL4, ZDHHC20, GRIP2, PPARGC1B, FARP1, GABRG3, SLC7A6, MGAT5, TESC, FNDC1, NIPSNAP2, PPM1H, ALPK3, ACADL, OGDH, GALNT1, SGCD, ZMIZ1, SLC8A1, ZEB1, AUTS2, CDIN1, CYTH1, DDR2, SYNJ2, RHOD, RICTOR, HMCN1, ROR1, PACRG, USP53, DISC1, NCOR1, EPHA7, KLF12, CORO6, TRAPPC9, MYOM3, ABCC1, MLLT3, FNIP2, ARL15, SLCO5A1, SACS, STPG2, PUS7L, TATDN1, SFXN4, MIEF2, TMTC2, KAT6B, KBTBD12, ZBTB16, VEZT, RAB31, KHDRBS3, ECHDC3, EPG5, SQSTM1, ASAP1, SLC38A1, ARHGEF28, ZNF10, LRRC1, RILPL1, C1orf21, TFDP2, DNMT3A, CLSTN2, CYTH3, HDAC9, TMEM38B, KIF13A, KLHDC2, RAB20, MYO18B, ATAD2, LRRFIP2, FABP3, CLOCK, PER1, ANGPT1, SNRK, CTNNAL1, FXYD1, GREB1L, EML5, DSTN, SYT1, POR, COMT, FOXO3, SLC25A36, SLC2A11, FOXN2, ST8SIA5, CLIC5, TRIM72, TRIO, MBNL1, ENOX1, IL16, TJP1, AGTPBP1, TRIM54, PPP3CC, PKHD1L1, FBN2, JUP, ABLIM3, OBSCN, FHOD1, FOXN3, FGFR1, CNN3, GYPC, EML2, STK40, TNNI3, TMTC1, RPS6KA5, MED13L, IGFBP7, CCNB1IP1, ADAM23, PDE5A, HIF3A, MAP3K5, CACNA1C, PREP, CNTNAP2, GTF2IRD1, PRDM16, GPC1, DOCK3, ARHGAP23, RRN3, PHIP, TECRL, MACROD1, CD1D, SLC19A2, ADAM18, PLAG1, TNNT1, MACROD2, RPL41, PHYHD1, CMYA5, ZNF596, ARHGEF12, RHOBTB1, MYL3, LDHB, PLIN5, TBC1D8, RANBP3L, MEIS2, TNNC1, KLHL41, SRL, ANK1, USP13, ERBB4, FGD4, ERC1, TENM2, NCEH1, LTBP1, ATP13A3, RCAN2, LIMA1, PGM5, NID1, ATP2A2, GHR, TMEM164, ERN1, MBP, PFKP, FBXO32, MAN1A1, GRK4, PTPA, FGF13, PPP1R12C, EXTL3, ALDH6A1, EXOG, BTBD9, ASB18, PLBD1, XYLT1, CACNA2D3, NTM, PPP1R1C, CACHD1, RNF150, MTUS1, RETREG1, NTN4, PICALM, LARP4B, TCF4, ABCC5, HHATL, EHBP1, PDK4, SLMAP, MAP3K14, ZFPM2, VXN, CLASP2, PCOLCE2, LBH, B4GALNT3, YPEL3, BRF1, FOXP1, FAM13A, ACSS3, SLC22A15, MYBPC3, PITPNB, XIRP1, SAMD4A, PDE8A, SPAG16, NFATC2, SEPTIN9, RASGRP3, GPCPD1, NRP1, PSMA1, TOX, NCKAP5, ARHGAP26, ALDH1L1, MGA, ZNF277, ADAMTS6, TRHDE, GAK, PSME4, PTP4A3, NFIC, DIMT1, CIT, LHFPL3, ZFAT, NFX1, GYS1, RAPGEF1, DPYSL2, TMEM144, RASAL2, MIS18BP1, ARFGAP2, HDAC5, LAMA4, HS6ST3, CKM, PPIP5K2, MT-ND4, TGFBR2, COLEC12, SRSF11, TMEM120A, FSD2, BNIP3, INPP4B, HSPB1, PHF11, ESF1

Column: pwac038_suppl_supplementary_table_s2.xlsx-FB-Unnamed_5
Caption: types, some GO term annotations were shared across the major cell types (Fig. 3B; **Table S2**)  Click here for additional data file
Genes (208): SH3RF3, TNIK, TMTC1, RCAN2, PER1, ADGRB3, AHI1, RASAL2, PRKN, FOXO3, RORA, SQSTM1, PAMR1, PWWP2A, GFRA1, IL1RAPL1, ADAM19, ATP2C1, IFI27, ZMIZ1, DENND1A, SNTB1, SERPINE2, LTBP1, IGF2R, EPS8, MFAP5, SPON2, GLUL, RYR2, PPM1H, GPM6B, COL6A3, IGFBP5, PLXDC1, IP6K2, DOCK9, AR, AFG2A, LRP1, SCN7A, STK10, ALDH1A1, MAN1A1, TRIM9, PCSK5, NPAS2, MITF, NR1D2, GPC6, FAM13A, CTNNA3, SLC24A3, PCSK6, PER3, KCTD8, PDE10A, KANK1, LAMA2, SLMAP, SLC8A1, FGF7, NOTCH2, RSRC1, ZNF704, ZBTB20, HMGN3, APCDD1, BICD1, DCN, NCAM2, VAV3, PIK3R1, TMEM144, RRBP1, SLIT3, GNAL, SGCZ, LHFPL6, ZNF385D, ABTB2, RPS6KA2, FILIP1, FANCC, SLC2A13, GPHN, TMEFF2, ARRDC3, MMP16, HLA-E, TXNIP, NMNAT2, TTC27, PLEKHA5, ASTN2, ATP10A, MGAT5, ZBTB16, FAP, CACNA1E, TET2, MME, CNTN4, PDZD2, SND1, MYH7, ROCK2, CCDC80, SLC4A7, ADAMTS12, MSL1, CADPS2, RAPGEF4, GABRG3, ARHGAP42, GARRE1, FBN1, MAP3K5, WWP1, CCDC102B, RSRP1, IMMP2L, EGFR, TRIM58, TSC22D3, PDGFRB, MYOF, LAMB1, ABCA6, TTN, PCDH9, PID1, ATP2A2, RAPH1, MAP4K4, ECHDC2, AAK1, CMSS1, MFHAS1, KLF12, ANO4, CDH19, EPHA3, PLD1, PTPRM, MAST2, NAALADL2, L3MBTL4, PCDHGA4, DENND5B, FGF12, VIT, NNMT, FRMD4A, CACNA2D1, PDLIM5, FKBP5, LAMA4, CLMP, PDE1A, IQCB1, HDAC7, GBE1, MAST4, FRMD3, NELL1, SGCD, ANOS1, CCSER1, UNC5C, BCL2, ROBO2, OLA1, PREX2, EEIG2, COLEC12, CPNE8, ATP10D, CAMK2D, KLHL24, FN1, GSN, PTPRG, INSR, SMCHD1, MID1, LMNA, PDE7A, MACO1, PPP2R3A, MUSK, NCOR1, PSMD1, ERBB4, AFF3, RBMS3, DLG2, LDB2, LARP1B, AMOTL1, DPYD, AKR1C1, FAM184B, DIP2C, TRAK1, AARS1, FMO3, IRAK2

Column: pwac038_suppl_supplementary_table_s2.xlsx-T_cell-Unnamed_5
Caption: types, some GO term annotations were shared across the major cell types (Fig. 3B; **Table S2**)  Click here for additional data file
Genes (70): TCF4, ZHX3, ARHGAP6, FCRL6, AUTS2, ARL15, SBF2, TXNIP, CEP112, BCL11B, PDE7A, AOAH, TTC28, AFF3, ANK3, HNRNPA2B1, CD38, TXK, SYTL3, CAMK2D, CBLB, DLG2, TSHZ2, PTPRG, SYK, SLMAP, NIBAN1, ATRN, DOCK9, SH3RF2, CHSY3, MAPRE2, FKBP5, NCOR1, ATP2A2, NFIA, KALRN, RBMS3, GARRE1, SLC24A3, CLIC5, DPYD, ZFP36L1, ARGLU1, RUNX1, ZBTB16, PDE4D, ITGA1, OXR1, TRIO, GZMK, IL12RB2, PICALM, PSME4, STAT4, UBASH3B, GZMB, PLCB1, PSD3, WSB1, GPC5, MYO1E, ID2, PITPNC1, CEMIP2, NIPSNAP2, APBB2, UNC13D, FOCAD, ABCA1

Column: pwac038_suppl_supplementary_table_s2.xlsx-B_cell-Unnamed_5
Caption: types, some GO term annotations were shared across the major cell types (Fig. 3B; **Table S2**)  Click here for additional data file
Genes (9): MT-ATP6, EGFR, BHLHE40, MT-CO3, IGFBP5, CRYBG3, SPARCL1, MYO19, PLPP1

Column: pwac038_suppl_supplementary_table_s2.xlsx-Mac-Unnamed_5
Caption: types, some GO term annotations were shared across the major cell types (Fig. 3B; **Table S2**)  Click here for additional data file
Genes (201): ZDHHC14, RSRP1, DTNA, GADD45B, STAU2, MAP4K3, DAAM1, GAB1, SLC22A23, AGPAT4, P3H2, TCF12, ZBTB16, COLEC12, ROBO2, TXNIP, PLEKHA5, TSC22D3, C1QB, PAK2, DMXL2, CPEB2, NPL, GRK5, KLF12, TRIM25, ARHGEF12, RFX2, IL12RB2, ZFAND3, ABHD6, IQSEC1, TRIM5, CACNA1E, IFI16, GASK1B, HTR7, PER3, TRPS1, SESN3, LMBRD1, GARRE1, CAST, CDK6, ASAP2, TRIM58, STOX2, PPIL6, DGKG, MED12L, DAB2, BCAT1, SLMAP, RIN2, ARHGAP22, RASAL2, ITSN1, NHSL2, MAGI3, RGL1, OSBPL3, EXOC6B, ASTN1, ZC3H12C, TOX, MGAT5, PER1, PARD3, GALM, LYN, PCDHAC2, TNFRSF1A, PPM1L, ABCA1, PARP14, DCAF6, PLEKHA1, ANXA4, STXBP6, NFKBIA, PDE7B, ATP2A2, DOCK1, NR1D2, ANKS1A, RCSD1, ABCA6, CPEB4, RNF213, CCDC170, WSB1, ARL15, RAP1GAP2, STK17B, EPN2, MITF, SNX6, FAM184A, PLD1, CPM, SAMD4A, SLC8A1, ENTPD1, MAST2, IGF1, ARHGAP31, TBC1D1, TANC1, CD83, EIF2AK2, LIMCH1, MCC, CTNNA1, TPM3, MGMT, TUT7, CFLAR, FAM13A, LIPN, GBE1, EPS8, LCP1, GLUL, HIPK3, GUCY1A1, PRKCQ, LDLRAD4, ARPC2, DHRS3, CD163L1, PPFIBP2, HPGDS, AR, TMIGD3, PPARG, C1QA, KLHL24, CAMK2D, DLG2, PSME4, NIBAN1, ARHGAP26, GRAMD1B, PSD3, MNDA, SPRED1, ARID5B, PBX1, CAMK1D, EDA, TACR1, ABHD18, SLC16A10, LRRFIP2, MEF2A, ADAP2, RAB20, IFI44L, ARHGAP10, PER2, HNRNPLL, WDPCP, ZEB2, INPP4A, NRROS, PLEK, DISC1, NBEAL1, RBM47, NCOR1, APBB1IP, SLC24A3, SPEN, CCDC88A, SLCO2B1, NIPSNAP2, APOE, SMAP2, LYPLAL1, TBC1D9, CD4, TOP6BL, XYLT1, PDLIM5, LARGE1, PRUNE2, TEP1, THSD7A, MRC1, P2RX7, ARPC3, ARHGAP24, EPSTI1, ZFYVE16, DUSP1, F13A1, PHTF2, ENOX1, ABLIM1, CPVL, MAN2A1

Column: pwac038_suppl_supplementary_table_s2.xlsx-Neuron-Unnamed_5
Caption: types, some GO term annotations were shared across the major cell types (Fig. 3B; **Table S2**)  Click here for additional data file
Genes (135): L3MBTL4, MTHFD1L, GPM6A, LHFPL6, NFIA, PTPRM, AAK1, TRIM58, ARAP2, OSBPL9, KANK1, MAST2, SLC8A1, ADGRB3, NIPSNAP2, KIF5B, P3H2, EYA2, ITGB4, CNKSR3, KHDRBS3, LIFR, GFRA2, FMNL2, KIAA1217, KLHL29, ABCA8, COL28A1, MYRIP, SLIT2, AGAP1, SORBS2, KCNQ5, ERBB4, ADARB2, ABLIM1, DTNA, CAMK2D, ABCA6, COLEC12, NCAM2, ARHGEF12, PDLIM5, WDR72, NRXN3, SLMAP, IL1RAPL2, PDE3A, GBE1, CDH2, RABGAP1L, CACNA1E, CYP7B1, IFI27, LGI4, PPFIBP1, PPP3CC, MSI2, COL18A1, ERBIN, EDIL3, FIGN, WSB1, ARHGAP26, LRFN5, ARRDC3, SPARCL1, MAST4, SCN7A, MSRB3, RALGPS2, VWA3B, GALNTL6, PDE7B, DLG2, PLPP1, GALNT2, ITGA1, NRXN1, EFR3B, RBPMS, SORBS1, COL3A1, HS3ST3A1, DMD, LRRFIP2, RASAL2, ARHGEF26, SHISA9, RPS6KA5, NEGR1, NLGN1, ACSM3, PRKG1, CADM2, PCDHGA4, NCOR1, TRHDE, ANK3, PLD1, SIPA1L2, EIF2AK2, MAGI1, TMTC1, CCSER1, ATF7IP, SLC24A3, GNAL, APOE, FBXO32, POLR2F, OGDH, ALPK3, DGKG, GSN, PPP2R2B, FSTL1, CNN3, MEGF9, MT-CO3, ATP2C1, PCMTD1, SLC5A7, PSD3, COL5A3, MACROD2, DOCK1, RBMS3, PALLD, CAST, ZBTB16, GARRE1, FKBP5, PPFIA2, SH3PXD2A

Column: pwac038_suppl_supplementary_table_s2.xlsx-EC-Unnamed_5
Caption: types, some GO term annotations were shared across the major cell types (Fig. 3B; **Table S2**)  Click here for additional data file
Genes (272): CPAMD8, RAMP3, PDE1C, TRIM58, NCOA3, EMCN, ATP13A3, F8, SAMD4A, COLEC12, BCR, EPB41L3, MT-CYB, GNAS, ST8SIA4, TACC1, SPRED2, ENG, FAM171A1, PDLIM5, CSMD1, ALS2CL, MTUS1, COL6A2, BTNL9, HIP1, GRAMD1B, CSGALNACT1, CNN3, KALRN, PPM1H, CD36, DLG2, HECW2, CCSER1, PDE4D, CD74, TENM3, NCOR1, RIGI, MYH7, HERC6, TBC1D16, GUCY1A1, APOD, MLLT3, IFI44L, ACER3, CAMK2G, ANO2, NEBL, DHRS7B, TMEM131L, NR4A1, HES1, PELI2, RNF125, PTPRG, SLC2A14, PPP3CC, SIK3, EPB41L2, THSD4, GTF2A1L, DLL4, CAST, CTNNAL1, PCSK5, ARHGAP1, SPECC1, HDAC9, GRIN2A, VEGFA, BCL2, SPTAN1, CXCL12, PARP14, FAM53B, SH2D3C, VEGFC, TSHZ3, EPHA4, MBNL1, DENND2A, BHLHE40, TGFB1, ATP2A2, CACNA1E, ADGRF5, PHLPP1, RGS3, PDE9A, TBC1D1, FOXK1, PPA1, ARL15, BMPR2, ADAMTS9, CAMK1D, HIF3A, MFGE8, SLC44A1, TMEM44, MAMLD1, FGD5, RASAL2, SMAD7, LNX1, ABLIM3, GBE1, TPK1, CCNY, PALM, MT-ND4, CPNE8, SPARC, PPP2R3A, PDE10A, ZDHHC14, VWF, FRY, LRRFIP1, HLA-E, DISP1, EYA1, SUSD6, NXN, CSRNP2, NBEA, RESF1, SRSF10, GABBR1, LARGE1, EML1, EVA1C, LAMA2, MT1X, TBC1D2, RASGRP3, MT-CO3, FRMD4B, CEMIP2, CREB5, MAST4, NHSL2, FLNB, CMIP, KANK4, PDGFD, RSRP1, BACE2, SIPA1L2, MCTP1, PALMD, TANC2, NNMT, RBMS2, TTC33, MYH9, NAV3, PHACTR1, PLD1, LOXL2, DUSP1, ARID5B, GRK5, STX3, MACROD2, LRRC8C, TXNIP, NOSTRIN, SPAG16, MAST2, DENND1A, TRIML2, LPCAT3, MYRIP, LHFPL6, TSPAN18, IGFBP7, MT-ATP6, ARHGAP18, CDK19, SLC24A3, PDZD2, GALNT18, WARS1, CD320, NETO2, RNF213, AAK1, PRKCE, LIFR, ABO, MYO10, EIF2AK2, SMCHD1, RGCC, SULF2, TRPM4, MRTFB, SMAD6, FAM89A, SPOCK2, DDX60, SAT1, PRKN, CHST11, ST3GAL2, EEF2K, MYL2, LDLRAD4, ABHD3, IFI16, CNOT2, WSB1, SLCO3A1, GRB10, MFHAS1, GARRE1, TRIM22, EPSTI1, SGSM2, PLCB4, ZBTB16, SCD5, AMD1, CALCRL, SCARB1, IL4R, GABRG3, JARID2, TNS1, UBE2E2, LPL, KCTD15, DAB2, EGFL7, GAB1, GPC5, PDE7B, MSRA, ATL2, HLA-DPB1, LRRC36, EDNRB, FCN3, SOBP, PPFIBP1, HEG1, THSD7A, DIAPH2, HLA-DPA1, ITPR3, RBM20, PLCG2, ADGRL4, PER1, ADD3, DLGAP2, AARS1, SLC8A1, DDIT4, IFI27, CAMK2D, PER3, NPDC1, KLF12, GNAL, MEOX1, NREP, FMNL2

Column: pwac038_suppl_supplementary_table_s2.xlsx-Per-Unnamed_5
Caption: types, some GO term annotations were shared across the major cell types (Fig. 3B; **Table S2**)  Click here for additional data file
Genes (168): PLCB4, FILIP1, PARD3, SPARCL1, SLC12A2, CACNA1E, NOTCH3, ARHGAP28, PARD3B, RAPH1, ATP1A4, SAT1, DOCK9, EFCAB11, MAST2, SLC44A5, DLG2, ARGLU1, SGCZ, NFIA, ALKAL2, SLC8A1, SESN1, TRIM58, SLMAP, PTEN, ARRB1, PPIP5K2, L3MBTL4, ASAP1, ITGA7, CBLB, DDX18, LRRFIP2, GATA4, MYOF, CPEB4, ID3, GPR176, DMD, ADAMTS10, FRMD4A, MITF, FLT1, CREB5, ACTN1, CYRIA, ZNF521, UACA, RAPGEF5, EDNRB, DDX17, COL5A1, ANO10, IFI27, HIPK2, CCM2, ATP2A2, ERBB4, ABHD3, GARRE1, LIN7A, FGD4, SUPT3H, LPL, CCDC102B, GBE1, KALRN, MYOCD, TIMP3, CLMN, FREM1, TACC1, COLEC12, SMTN, MAP4K4, RTN1, FNDC3A, ARHGAP26, GNB1, C7, AHI1, GAB1, CYSLTR2, PDE3A, PID1, PALLD, GRK5, FHL5, PMEPA1, COL5A3, BMP5, CCSER1, TMTC1, WSB1, GPC6, COL14A1, EPAS1, FRMD3, ATOSA, NIPSNAP2, PREX2, PLD1, KLF12, GCC2, PER1, IQCJ-SCHIP1, ZBTB16, FKBP5, SLC38A2, KCND2, CYP7B1, CAMK2D, CUX1, NEURL1B, TPM1, PPARGC1B, MYOM1, NR4A1, MEF2A, PSME4, RBPMS, ITPKB, KCNAB1, EFCAB5, THBS4, EGR1, ATP11A, ARL15, PITPNC1, GRM8, CSMD1, RYR2, SORBS1, PALM2AKAP2, NTM, SAMD4A, NTF3, SPARC, TXNIP, ADAMTS1, YAP1, RCAN2, PPP6R2, REV3L, ELL2, CACNA2D3, NCOR1, ATP10A, NCOA3, SEPTIN6, PDLIM5, DISC1, PER3, ZNF385D, TNC, AAK1, AKAP6, NR1D2, SLC24A3, SIK3, TBC1D1, CHST11, NBEAL1, PCDH9, CACNA1A, HEYL, PAG1

Column: pwac038_suppl_supplementary_table_s2.xlsx-SMC-Unnamed_5
Caption: types, some GO term annotations were shared across the major cell types (Fig. 3B; **Table S2**)  Click here for additional data file
Genes (26): GARRE1, SORBS1, ZNF385D, TRPM3, DMD, PDLIM5, PTPRD, NCOR1, ANTXR1, EFCAB11, GRM7, TRIM58, NBEAL1, DISC1, LAMA2, SLIT2, CADPS2, PCDH9, FSTL5, PLD1, NTRK3, SAMD4A, SLC24A3, KCND2, KALRN, CLMN

Column: pwac038_suppl_supplementary_table_s1.xlsx-Cell_Types_Marker-Marker_Genes_for_Each_Cell_Type_in_Cynomolgus_Monkey_Heart
Caption: clustering, and visualization by uniform manifold approximation and projection (UMAP) (Figs. 2A and S1B–F; **Table S1**)  Click here for additional data file
Genes (1771): TMTC2, KLHDC10, CPD, EPB41L4A, FGD4, CHL1, FIGN, HECTD2, MAP4K5, CKMT2, TRAM2, ANKRD28, GYPC, SRL, DAAM2, SEC31A, ABHD3, GRIK2, ABCC9, TRAK1, HSPA12A, SLC25A4, ELL2, MICAL2, OCIAD2, RPS6KA5, ARHGAP15, MDH1, SCLT1, SYK, XYLT1, LRRFIP2, LRRFIP1, SLC27A1, ARL15, CD2AP, RGS6, TCF4, MICU2, ACO2, ACVR1, MAML2, CLIC5, LARGE1, FGFR1, TXNDC11, ATP2C1, ANO10, PARD3B, MT-CO3, SESN1, FKBP15, TRIM55, ASAP2, FCHSD2, ZMAT4, PPM1L, GCOM1, MYL12A, PSMA1, HIBCH, ANK1, TMTC1, SIPA1L2, JARID2, DACH1, PHTF2, GDPD1, SLC25A12, RAD51B, ADGRL2, SLC16A10, PTPN13, PCDH7, MARK1, WIPF1, SCML4, RNF125, NBL1, TSPAN11, LDLRAD3, AKNA, GNA14, IGFBP7, FOXP2, RBM47, DIXDC1, IQCB1, RBMS3, CAMK2G, CAMK1D, EPB41L3, KLRK1, CA8, RASSF1, PLCL1, KCNQ5, CMYA5, YBX3, RAP1GDS1, PCDH17, ZNF536, SP140, UNC5C, PAFAH1B2, PAPPA, ARHGAP32, AGTPBP1, LRIG1, HECW2, TXK, RAB31, ATP8A1, CHD9, FBXO32, ADAMTS9, ARHGEF15, ANO1, NFATC2, CD36, FILIP1, BCL2, LRMDA, IL1RAPL2, ALDH1L1, RPH3AL, TACC1, WWC2, ESRRG, PPP1R12B, MAP4K3, ADIPOQ, ASB2, L3MBTL4, ETFDH, TBC1D16, ECT2L, PRICKLE1, TJP1, GNAQ, PPP3CC, DGLUCY, F8, NAALADL2, ANGPTL4, WASF2, TANGO2, LIMCH1, PRKD2, GHR, RAMP3, KLHL4, EBF3, MGLL, WSB1, DCAF6, PCSK5, NHSL1, MLIP, APBB2, FRMD4A, TTLL7, STON2, SLC1A3, DDR2, WWP1, GPM6B, ZEB1, ICA1, KDM2B, PHACTR2, ALPK2, ACTA2, CLIC4, IVNS1ABP, ELMO1, PCNX1, CACNA1A, KLHL24, CHN1, RUNX1, LPP, CD86, CBLB, PAM, IMPA2, ABI3BP, GAS7, FRYL, STK3, TSPAN5, CRY2, PDE3A, MYO1B, ERO1B, PTPRK, AFDN, STARD13, ZNF704, ZDHHC14, MERTK, PPP2R5C, LMOD1, RCAN2, BCAT1, KITLG, GRAP2, ZFYVE16, PTK2B, NLRX1, RNF217, TSC22D1, DMXL2, ADH1B, UBE2O, DAP, CTNNB1, GPAM, DENND5B, GMDS, KIAA1755, GLS, SRGAP1, ROCK1, TMEM245, LMTK2, FGF1, AHCYL2, PSD3, SLC22A5, MS4A7, DOCK2, KIF25, MDFIC2, WIPI1, CLEC2D, SLC22A3, ACTN4, PRKAG2, SCMH1, UBE2H, FNDC3A, EIF4EBP2, ARHGDIB, THSD4, MIPOL1, MBNL2, MAP3K1, AKAP9, C14orf180, SSH2, MCF2L, NCOA3, RASGRF2, SH3D19, PRKAA2, ITPK1, SEMA5A, GAREM1, MDGA2, OSMR, CD4, DENND4C, CACNB2, SMTN, TBC1D14, MPPED2, MECOM, ZNF609, HIP1, ARHGAP42, EML1, HERPUD1, ALCAM, SFMBT2, DNAJC1, PROX1, ASB15, SH3RF1, NTN1, PI4KA, P3H2, CRADD, MEF2A, FGD6, EPHA4, GATA6, PPP1R12A, PPP2R3A, RB1CC1, OSBPL9, SUFU, CRYAB, PLEKHA2, SMYD1, DIAPH1, CCDC88A, NCOR2, MVB12B, ZBP1, MIB2, LGR6, SDC2, RBMS1, PPP1R14C, GFRA1, CPEB4, COL12A1, HACL1, TTC28, IFI16, APBB1IP, ARHGAP24, HIPK2, KLHL7, PLXNA2, KIAA1217, WDFY3, CDH13, TMEM120A, UBA2, PPARGC1A, LAT, COLEC12, LDB3, ZNF106, TESC, PHACTR1, TCF7L1, NR3C1, N4BP2L2, SLC39A14, SYNDIG1, DAB2, PDGFC, DMD, ADGRG6, ALPK3, GRIP2, GAB2, SEMA3B, DSTN, IL12RB2, MEF2C, TNFSF4, CCDC69, SPIDR, NXN, CCDC141, RCSD1, GABARAPL1, APOOL, KCND3, RBM20, EPHA3, CPPED1, UNC13D, RTN3, POU2F2, EIF2AK3, ST8SIA4, LSP1, MACROD1, GRK5, KCNMB4, VGLL4, NR2F2, ZFP36L1, MAP3K20, NID1, KDM4B, LRFN5, ATXN7L1, TXLNG, KANSL1, PRKCE, UVRAG, TACC2, FNBP1L, ATP2A2, ASCC3, SUN1, TNRC18, GRAMD2B, FOXO1, PHLDB1, VWF, BPTF, NR4A1, CDK8, MYH14, SPARCL1, RIN2, MAML3, NLRC5, ADGRL4, RNF13, ANK2, ERN1, KANK2, ITGA9, CNTN4, PIR, CDH2, CSAD, SUSD6, HERC1, IL1RAP, ESR1, VWA8, USP20, NOTCH3, FRMD5, ATP2B1, NCKAP1, VWA3B, LCP2, COL1A2, C2CD5, GPCPD1, ACSS1, CDC42BPB, TMEM117, ITCH, AFAP1L1, MACF1, EEA1, CD46, MFGE8, FCRL1, ARHGEF7, RBFOX2, DIAPH2, ARK2N, ADCY6, PDE8A, PFKFB1, FUT8, DAAM1, NNT, ITGA1, YAP1, TUT7, ZBTB16, FGD5, THSD7A, ZSWIM6, ERBB4, REEP1, SNRK, PTPN14, GPR156, TRPM7, ATG7, KIF1B, MTSS1, EXOC2, ANP32A, FCHO2, CCDC102B, RAPH1, ACAP2, LRRK2, DDI2, ADGRE5, MPZL1, JAM2, PNPLA7, FBN1, LPIN1, FNDC3B, TBL1X, PLOD2, KYNU, MGAT5, GALNTL6, MYL3, HHATL, PIP4K2A, GRK4, PARD3, STK17A, KANK3, SAT1, NCAM2, HOMER1, DISP1, ARFGAP3, CACNA1C, RBM4, PPP2R2B, RRAS, EPAS1, SGSM1, VEGFA, MCC, RABGAP1, XKR6, PDE1A, IL1RAPL1, PHLDB2, HNRNPC, SCN7A, CORO6, TTC39C, TPM1, GPT2, CASQ2, MPC1, FHOD3, SMYD2, MGST3, SMG6, ADK, NCOA2, PPM1H, TMEM132C, CFLAR, PMP22, SH3PXD2A, CMTM8, GPC5, TXLNB, PHLPP1, SETDB2, HMCN1, IGF1R, DOCK6, ASAP1, CUX1, STK38, PITPNC1, PACSIN2, TFPI, LDHB, EXT1, MYO1D, EHBP1, ARID1A, NEDD9, ASB14, CIITA, AKAP10, SNX29, ATM, SORL1, TGFBR1, LARP4B, EDA, ZNF385D, DISC1, GTF2IRD1, CGNL1, SEL1L, POPDC2, TBC1D5, PYGL, ARID5B, AAK1, SMIM14, DUSP1, PPM1K, PLD1, IDH2, CD1D, SLC12A7, TOP6BL, CACHD1, AP2A2, RUNX1T1, GALNT18, CORIN, CLMN, MDFIC, FBXO42, PFKFB3, CDIN1, ANKRD44, FLNB, FPGS, SORBS2, IRAK3, RBMS2, ATP10A, PSME4, PHIP, SERPINE2, FGF13, WDFY2, SELENOO, NOVA1, ITGA4, SIGLEC1, ADRA1A, BMPR1A, STX8, LAMA4, APMAP, NIBAN1, SORBS1, CEP170, FNIP1, ARHGEF26, NFKBIA, CKM, SLCO3A1, LRCH3, FREM1, DAG1, ACYP2, MAPK1, RPL3L, EVA1C, ACSS3, ARHGAP18, LYN, TANC1, PDE1C, LIPE, STIM1, GRB10, BNC2, CAV1, PLCXD3, TRIM22, TIAM2, OGT, IMMP2L, MSR1, LARP1B, COQ9, FAM171A1, PTPRF, DOCK8, DECR1, TCP11L2, KCND2, EBF1, TNS2, COG5, PALM, ARHGAP25, TRPS1, STRN, ADCY4, MEIS2, IRF4, MBNL1, WBP1L, SMYD3, CDK14, RICTOR, ERBB3, RNF150, BMPR2, SORT1, ANK3, INPP4B, CELF1, PRKG1, CD163L1, LAPTM4B, CTSS, NPAS3, IGFBP4, PAX5, CCDC85A, BCAR3, SEMA5B, TGFB1, NHSL2, BTBD9, SNX9, COL5A3, PPA1, PREX2, STK17B, ARHGAP21, USP15, PLCB4, ABCA10, ADIPOR2, PXK, RYR2, CCDC3, EML4, INSR, RBM24, TPK1, SNX2, FBXL7, ARHGAP22, PDZRN3, TBX2, SCN3A, PTEN, RIPOR2, ABCA6, SEC24A, NCAM1, MICAL3, FNIP2, PTBP3, PREX1, LGMN, MMP16, CAMKMT, MAN1A1, SIRT5, MFSD8, ENTPD1, BMX, SPATS2L, KLHL29, GTF2H5, SLC39A11, CD99, FN1, ADGRB3, TEK, TNFSF10, PML, PID1, TBC1D22A, PHACTR4, MYRIP, SCFD2, SGCG, STK39, BMP2K, NOTCH2, ESR2, TCF12, GUCY1A1, GOLGA4, CADM1, DCN, CADM2, RRAD, LGI4, GRAMD1B, CYP7B1, ERG, CTTNBP2, ANKRD11, SYNPO2, SLCO2B1, KCNAB1, GOLM2, CPT1B, CYFIP2, SH3RF3, CDK6, SLC7A6, SLC38A9, LVRN, MYOM2, CDC14A, ATP9B, LIMA1, MYOZ2, POU2AF1, MRPS5, KIF5B, RPS6KA3, SGCD, PPP1R13L, CCDC88C, C7, MYO1E, TMEM38A, OBSCN, ENOX1, NRP2, PGM5, MYOM1, PANK1, ROR1, EXOC6, AQP1, MAP3K5, PRICKLE2, FANCC, ZNF827, MYOM3, POR, HRH2, BICD1, TRPM4, KDM2A, IFRD1, MAST2, RAB30, AKAP13, SNX6, NSD1, MSRB3, FGD3, ANKRD10, SMCHD1, SETBP1, TNS1, STAB1, LAMC1, IDH1, MSI2, TTN, RASA2, PKHD1L1, MRTFB, RGS9, NECTIN2, GIMAP7, TMEM131L, ZEB2, XIRP2, FYB1, PDE3B, PLA2R1, SNX24, USP2, CCSER2, IQGAP2, SMIM35, CHSY3, MAST4, SERINC5, PTGIS, WTIP, PLXDC1, MATN2, SIPA1L1, ARFGAP2, DPYD, APP, TMX2, ALDH1A3, DAB2IP, DOCK3, ATP2A3, PGM3, OGA, ARMH3, CSF1R, BICC1, ARHGAP31, CAMK2D, TRAF3IP3, USP13, SLC9A9, UCKL1, TAGLN, CERT1, RPS6KA2, FLI1, SPAG16, LRRK1, NHS, TSHZ2, NDRG1, RORA, ENG, CNNM2, HIF3A, DDHD1, TLE4, AQP7, CDK17, SCAPER, ITGA8, PBX1, TMEM184B, TBX20, DAPP1, PEBP4, ATP9A, CTSD, OPHN1, NTRK3, TRIM63, ABCA8, PXDN, ANKH, LMO7, ADAM10, VPS13C, RASSF3, AP1B1, CARD11, UBE2D1, AK3, SPTAN1, SPAG9, MTUS2, EVL, CACNA2D1, IQSEC1, ARHGAP10, LRRC2, GREB1L, MLF1, PALLD, ATG10, PRIM2, HACL2, EYA2, COX10, MKNK2, TMCC3, EIF1B, DOCK9, CTNNAL1, KIAA1671, SLC11A1, INPP5A, TBXAS1, FER, ADGRL3, DOCK10, FAM227B, OSBPL10, DOCK4, MDM2, ADAM9, CHST11, PLCG2, XKR4, HHAT, EMCN, EGLN1, KIF13A, LPIN2, PTPN3, CPEB3, NT5DC1, ADORA2B, RBPJ, ZNF292, SNTA1, MKLN1, PRKCB, SMURF1, HLCS, TGFBR2, IFI27, CD82, HIF1A, NDRG4, TBC1D1, CD9, LPL, NDST3, USP54, PAPSS2, IKZF1, RAPGEF4, ARHGAP44, ITGAM, ZFP36, USP47, RARB, TMEM164, TMOD1, PPP1R9A, NEDD4, EHD4, EFNA5, FARP1, NCF1, AUTS2, ANKS1B, CCSER1, SSBP2, SH3GL2, CACNA1H, PCSK6, TRPC4AP, F3, KHDRBS3, ECE1, MYO18B, ARL6IP1, PTK2, MYLK3, PLD3, OSBPL1A, COL6A3, TRAPPC9, SKAP1, SMAP2, USP24, RBPMS2, HDAC9, HPGDS, EXOG, MBP, DIP2B, ECSIT, CTIF, LIMS2, MAN1A2, KALRN, TECRL, JPH2, NRXN1, BCR, CARS1, CADPS2, PIAS1, ANTXR1, PYGB, IGFBP2, AOX1, KTN1, MYH11, WNK1, PPIP5K2, THADA, XPO4, GPC6, AKAP6, DYNC2H1, CSGALNACT1, CERS6, SAMHD1, PTPRG, FSTL1, ATP1B1, HM13, DHX37, EPN2, SP110, FKBP5, TXNDC5, RAPGEF2, GPD1, PTPRZ1, ANXA3, TMEM108, SCN5A, SASH1, PCK1, SEC24D, IQGAP1, LRBA, AGL, PDGFD, PLEKHG1, CRYBG3, MAN1C1, TMEM44, TBC1D8, SLIT3, FRAS1, ARRB1, SHROOM3, OXR1, MYH7B, ACTC1, CAB39, DEPTOR, PRKCI, ZNF506, ARAP2, MYBPC3, BIN2, MYO9B, PTPRB, MYLK, TFDP2, UST, RRAS2, DOCK1, F13A1, RFTN1, ZNF395, A2M, NTN4, ABLIM2, FBLN5, CREB3L2, RHOBTB3, TRIM24, SYT1, ROCK2, CALD1, VAV1, VAV3, HERC4, CCNH, TNNT1, RALGPS2, SCUBE2, CSRP3, SLC35D1, ACER3, USP34, SNTB2, COBLL1, ERGIC1, LHFPL6, MYOCD, SOX5, IRAK2, ARHGAP20, SELP, RASIP1, SLC4A7, DTNA, PKP4, PRDM16, ART3, DOCK7, SOX6, RGL1, TRAK2, FHL2, ABCG1, RASGRP3, ASAH1, PRR16, VPS53, TRDN, SOX10, TNS3, SLMAP, PLAAT3, ST6GALNAC3, CSMD1, PRKN, SORCS1, ACO1, PLEKHA5, HSPB8, ABLIM3, ITPR2, SIK2, PDCD4, CTNNA1, GPD1L, RBFOX1, AASS, AGAP1, ZNRF1, NRAP, MTUS1, SP100, NSF, GALNT17, IKZF3, ABCA9, TRAF3, ARHGAP26, REV3L, EPS8, SLC35F1, ABCD3, PLCE1, SPRED2, CD74, WWTR1, SEC14L1, TFEC, AFF3, PAN3, TANC2, DPYSL2, TTC7A, THEMIS, PDE5A, ABLIM1, SLC15A2, LRRC49, ABHD18, NEGR1, TLE1, EPB41L2, SHLD1, SLC16A7, MAP4K4, ABCC5, SDK1, NRROS, PIK3R1, PRKD1, LGR4, ROBO1, ECHDC3, DDX5, TSPAN12, FRMD4B, RBPMS, COL3A1, RASGRP1, NUPR1, MYH10, PELI2, ARHGAP35, KIF16B, ADAP2, FARS2, SNTB1, ME1, B3GALNT2, PECAM1, TNIK, CEP112, UNC45B, LITAF, GNAI1, SMPX, MYCBP2, SH3KBP1, GFOD1, APOL6, DTNBP1, AP3B1, DERA, STAT4, PICALM, ABHD2, QTMAN, TPM4, ITPR1, RAP1B, GPHN, ETS1, FHL1, TCF7L2, CYTH1, MT-CO2, ARAP3, PDE4B, MCCC1, ETV6, ACER2, HSPG2, KAT6A, DIPK1A, ATL2, COL4A2, ZHX3, PRKX, SULF1, PPP3CA, ZAP70, SPECC1, CDC42BPA, TIMP3, PLPP1, WNK2, ANKS1A, TNFAIP8, LYVE1, ARHGAP29, PDK4, ITSN2, HEG1, COL5A2, FOXO3, PLCL2, LRP1, PPARG, CNNM4, SVEP1, FLT1, TAB2, FLACC1, EVI5, ST6GALNAC5, CHST9, CRTC3, ADAMTS12, RNF115, TGFBR3, GMPR, LYST, ABTB3, SDCCAG8, WDPCP, CTNND1, DES, BNIP3, BCL11B, EPS15, PPP1R3A, CAPZB, LDB2, DOK5, PTPRC, OGDH, BZW2, COL6A2, CAP2, ARB2A, ECM2, ZBTB46, FYN, SLCO1B1, PSTPIP2, ELF1, FRY, KLF12, ATOSA, CRIM1, HDAC4, ZNF10, BANK1, CARMIL1, HSPB1, NFATC3, MALRD1, CPM, LRRTM3, CWF19L2, NEDD4L, KLHL31, ARHGEF1, SYNPO, FAM162A, ANKRD12, CYTH3, ASB11, IARS1, B4GALNT3, ACACB, PKP2, ST7, HS6ST3, NUAK1, MAPRE2, RHOT1, CCDC80, SHROOM4, CD44, SLC16A1, SPOCK3, ITGA7, SETX, ATF7IP, PPFIBP1, TBC1D4, DGKH, NBEA, STOX2, MIS18BP1, BABAM2, CPED1, MYO5A, RAPGEF5, ARGLU1, MYPN, PRUNE2, LDLRAD4, PKD2, CLIP1, CECR2, ATP2B4, DGKG, RHOJ, HMBOX1, FMNL2, ACOT11, STK4, ME2, FGF12, INPP4A, ADAM15, AR, KIRREL1, CMIP, ARHGAP6, TOX, PACRG, EEPD1, KCNJ3, KIF1C, AFTPH, TBC1D9, TMEM182, TBC1D12, PPP1R16B, UBR1, ATP6V0A1, PDLIM5, ZFAND5, CNTFR, LRP11, RAPGEF1, NRP1, CTNNA3, LAMA2, SPRED1, PTPN22, MACROD2, RAP1GAP2, ACSL1, PIK3AP1, FBXO40, IGF1, SLC20A2, GLG1, ACVR1C, NDUFS1, DGKB, FOXP1, PIP5K1B, CAST, GOT2, DGKZ, ERC1, GAB1, MYH7, KANK1, RRBP1, SH2B3, ASB18, ATF7IP2, GLCCI1, MRC1, COL14A1, SQSTM1, BACE2, UPF2, MGMT, WDR86, ACSS2, GATA4, PIEZO1, MXRA7, LAT2, SYNE2, CD163, FAM13A, PPP3R1, ID1, CCNY, ACADM, MAGI2, NIPSNAP2, ABTB2, DNAJB6, SPEG, PLIN1, INPP5D, GRIN2A, NFX1, KCTD8, HLA-E, IRAG1, FOXN3, TNRC6C, EGFR, ACTN2, HTR7, ESRRB, COQ8A, ADAMTS19, NPAS2, BCAM, ADCY5, COL9A1, DENND2C, AZIN1, RETSAT, CISH, EGFLAM, TXNIP, ZFPM2, LTBP4, SPARC, RNF130, DENND1B, CSRP2, CPE, VPS13B, AFF1, CYYR1, TENM2, FHIT, ABCC1, TNFRSF19, DLGAP2, STK10, EDNRA, TRIM5, SCARB1, AHNAK, TNRC6B, PLIN5, RETREG1, TINAGL1, PODXL, SLC38A1, GIT2, RGS5, GALNT2, GSN, NLGN1, HADHA, GOT1, NTM, ITPKB, ESYT2, PCDH9, SH3BGRL, PCCA, C1QA, NLGN4X, PLXDC2, PDE7B, MFSD11, LMOD2, BTG2, ITK, NEK10, RILPL1, EGFL7, HSDL2, PBRM1, DST, LCP1, RB1, LTBP1, FAM107B, CLMB, PRKAR2B, DOK7, PLXNC1, ZNF521, RC3H1, ACSF2, TP63, PARP8, BCL2L1, RIN3, ANO6, FBXW7, GULP1, TMEM131, PLXNA4, ALDH1A2, SOBP, THRB, TULP3, LRCH1, SEMA6A, GPR155, UBASH3B, ADGRF5, SIK3, CCM2, TNNI3, ZC3HAV1, ASPH, MITF, MEOX2, ABR, ATP5MG, STAU2, EXOC6B, MYH9, RUFY3, ITSN1, RAI14, ZBTB7C, SHANK3, SLC12A2, PDZD2, CIDEA, RUNX2, DOCK5, TRHDE, CLASP2, ST6GAL1, MCU, RALGAPA2, SLC38A11, ATP10B, CAMK4, GNAI2, CPNE3, PPP1R13B, UBC, NBEAL1, GCNT2, RGCC, GNG2, FILIP1L, EBF2, USP53, NFIB, SUGCT, NAV1, OSBPL11, SLC40A1, NFIA, SMAD6, PDE4D, PTPRD, FABP4, KANSL1L, KATNBL1, EIF4G3, NFE2L2, RNF213, PLCB1, MAPK8IP3, PRKCA, DCAF5, PDHX, TRIO, CTSC, BLNK, DCUN1D2, TGM2, NAV2, LAMB1, RAB21, SYNE1, PARM1, ANTXR2, LAMA3, PLSCR4, SPTBN1, ANKRD1, DENND1A, KCNMA1, MAPKAPK2, LIFR, RAB20, NEURL1B, OSBPL6, ABCA1, FYB2, SLC8A1, EMB, SHISA5, MLLT3, CLN3, VTI1A, BAZ2B, DNM3, IKBKB, SYTL3, RABGAP1L, RASAL2, HADHB, SESN3, PHKG1, HSH2D, TEAD1, PDGFRB, SUCLG1, AKAP1, MYL2, PTPN12, LRP6, SLC19A2, TMCC1, SRCIN1, FRMD3, AKT3, MYO10, PTGER3, MYOF, CEP85L, TNFRSF21, DLG2, TOM1L2, DAPK2, RNF207, PACS1, HMGN3, UBAC2, EPB41, SKAP2, MAPK4, UACA, TET3, WDFY4, ARPC2, ARHGEF3, SNX13, KLF3, SAMD4A, ACTN1, NCEH1, RTN1, FERMT2, RALGAPA1, SEL1L3, EFCC1, CCBE1, AKAP12, TRIM54, SH2D3C, PTPRM, ZNF586, PCDHAC2, MCTP1, ZBTB4, LCLAT1, NAP1L4, CCDC186, SND1, NAV3, CREB5, PRR14L, FGF2, KDM4C, KIF13B, AOPEP, EAF2, SLC29A1, GRM8, SLC16A2, GBE1, BCKDHB, MAMDC2, SLC24A3, NEXN, DENND4A, CEP85, MPP7, TENM3, PDE7A, SLC22A23, COL5A1, SMG1, ULK1, STK38L, GRB2, HACD1, NEBL, TPST2, ELK3, GUCY1A2, PARVB, CD247, PRKCQ, USP28, FNBP1, ITGA6, AFG3L2, CELF2, DAPK1, UTRN, DOCK11, ARHGEF12, CD84, UBE2E2, VDAC2, GLIS3, ZMYND8, HEXB, CDH19, PPARGC1B, CEMIP2, TNNT2, DCBLD2, KAT6B, APCDD1, NFYC, MAGI1, FMN1, PDLIM3, DENND2A, ATRNL1, COBL, JPH1
